Gene lists read by software from the paper's tables and supplementary files (Rummagene). Names were converted to human gene symbols, whatever the organism studied; row order is not kept.

Genes (9): AURKB, BIRC5, CCND1, CKAP2L, GAPDH, KIF2C, MAD2L1, PLK1, SMC4
Column: 12885_2022_Article_9762.nxml--Antibodies
Caption: 1. The information of antibody in western blot and IHC are listed in Table **2**  Antibodies and concentrations used in Western Blot and IHC in this studyCKAP2LMAD2L1PLK1AURKBBIRC5CCND1SMC4KIF2CGAPDHCleaved Caspase-3Ki-67

Paper: PMC9206381
